Paper: PMC10689461
Source: Rummagene, which extracts columns of genes from supplementary tables. Genes are given as human symbols even where the study used another organism, and not in the table's order.

Column: 41467_2023_43368_MOESM4_ESM.xlsx-Figure_4d-Unnamed_2; 41467_2023_43368_MOESM4_ESM.xlsx-Figure_4e-Unnamed_2
Caption: Source Data
Genes (132): CAPN2 RBP4 FABP5 PROS1 CDC42 LRP1 ANXA6 RAB10 C9 APOA1 TMPRSS6 RPS27A KRT2 HPN RAP1B ARF1 SOD2 C1QB NT5E BST2 RPL13A GSTP1 TFR2 TLR2 EPS8L2 SERPINF1 BAIAP2 ACTG1 FLOT2 HLA-A HLA-B DNM2 C1R CTSB HSPA5 KRT6A MUC5B ARPC4 CD14 CLIC1 EZR SERPING1 MME ITGB1 EHD3 C2 A2M GAA AGT C4B STOM RAB5C PRKACA SERPINC1 MSN DPP4 SPTA1 BAIAP2L1 CTSZ VNN1 FUCA1 MUC6 MMP1 RDX C1QC AKR1C3 SPP1 P4HB EHD1 DPP7 CFHR1 TUBB4B LYZ ENPEP APOE ANPEP HSPD1 RAB11B CTSD RAB1B CAPN5 LCN2 PF4 PLG PIGR RALB ITGA1 GNB2 QSOX1 CNP LGALS3 C4A GNA11 F2 USP14 SHMT2 S100A6 GLG1 TFRC ACE2 AMBP PNP CFI DPYSL2 FLOT1 CFB FURIN PRG4 MUC1 TMBIM1 EPS8 FGL1 HP CAB39 ABCB1 SERPINF2 C1S GPRC5C ARF6 CPNE3 F11R CA1 LAMP2 THBS1 CST3 VTN APOH CLU LGALS3BP HEXB RAB7A RAB14
